Paper: PMC4695326
Gene lists read by software from the paper's tables and supplementary files (Rummagene). Names were converted to human gene symbols, whatever the organism studied; row order is not kept.

Column: v1.xml-Table_1-Gene
Genes (50): ABCA4 AIPL1 APOE ARMS2 BEST1 CFH CRB1 CRX CRYAA CRYAB CRYGD CYP1B1 DACH1 ELOVL4 FOXC1 GJA1 GJA8 GPR143 GUCY2D HTRA1 IL6 LOXL1 MIP MYOC NDP OCA2 OPA1 OPTN PAX6 PDE6B PITX2 PRPF31 PRPH2 RB1 RDH5 RHO RP2 RPE65 RPGR RS1 SERPINF1 SIX3 TGFB1 TGFB2 TGFBI TNF TP53 TYR VEGFA VSX1
